Paper: PMC12280906
Source: Rummagene, which extracts columns of genes from supplementary tables. Genes are given as human symbols even where the study used another organism, and not in the table's order.

Column: fpls-16-1600491.nxml-Table_1-No
Genes (16): PSMD1, RPS13, RPS15, RPS16, RPS17, RPS18, RPS19, RPS20, RPS21, RPS23, RPS24, RPS25, RPS26, RPS27, RPS28, RPS5
